Gene lists read by software from the paper's tables and supplementary files (Rummagene). Names were converted to human gene symbols, whatever the organism studied; row order is not kept.

Genes (9): AKR1C1, ALDH1A1, BCO2, CES2, DGAT1, DHRS4, RBP4, RETSAT, UGT1A1
Column: v1.xml-Table_1-Unnamed_1

Genes (10): ACTA2, COL1A1, COL3A1, FGA, FGB, FGG, KRT1, KRT10, KRT5, SAA1
Column: v1.xml-Table_3-Unnamed_0

Genes (14): COL1A1, COL3A1, COL4A1, COL4A2, COL6A3, FGA, FGB, FGG, MFAP4, MMP2, MSLN, SAA1, TIMP1, YAP1
Column: v1.xml-Table_4-Unnamed_0

Genes (10): COL1A1, COL4A1, FGA, FGB, FGG, KRT5, SAA1, TIMP1, TIMP3, YAP1
Column: v1.xml-Table_5-Unnamed_0

Genes (13): COL1A1, COL3A1, COL4A1, FGA, FGB, FGG, KRT1, KRT5, KRT8, LAMA2, MFAP2, MFAP4, SAA1
Column: v1.xml-Table_6-Unnamed_0

Paper: PMC8549574
